Paper: PMC4733707
Source: Rummagene, which extracts columns of genes from supplementary tables. Genes are given as human symbols even where the study used another organism, and not in the table's order.

Column: CMJ-128-1714.nxml--SCA_subtypes
Caption: SCA17 and DRPLA were amplified using appropriate primer pairs with polymerase chain reaction (PCR) [**Table 1**]  PCR amplification primer sequences for SCA subtypesSCA1SCA2SCA3SCA6SCA7SCA8SCA12SCA17DRPLA
Genes (8): ATN1, ATXN1, ATXN3, ATXN7, CACNA1A, PPP2R2B, TBP, TWNK
